Paper: PMC10034127 (part 3 of 19)
Gene lists read by software from the paper's tables and supplementary files (Rummagene). Names were converted to human gene symbols, whatever the organism studied; row order is not kept.

Column: mmc25.xlsx-Sheet1-Unnamed_7; mmc15.xlsx-Sheet1-Unnamed_7
Genes (2097): A1CF, ABAT, ABCB10, ABCB5, ABCD2, ABHD10, ABHD13, ABHD17B, ABHD17C, ABHD3, ABI1, ACAD11, ACAP2, ACBD5, ACBD7, ACER3, ACKR4, ACSL3, ACSL6, ACTC1, ACTL6A, ACTR10, ACTR3, ACVR1C, ADAM17, ADAMTS1, ADAMTS16, ADAMTS18, ADAMTS19, ADAMTS5, ADAMTSL3, ADCY5, ADCY7, ADCYAP1, ADGRB3, ADGRL3, ADGRL4, ADH7, ADIPOR2, ADPGK, AFG1L, AGAP1, AGO4, AGPAT2, AGPAT5, AGPS, AHCTF1, AHR, AK3, AK7, AKAP19, ALAS1, ALCAM, ALDH1A2, ALDH1A3, ALDH5A1, ALG10B, ALG13, ALKAL1, ALS2, AMER2, AMMECR1, AMMECR1L, AMPD3, ANGEL2, ANGPT1, ANGPT2, ANKIB1, ANKRA2, ANKRD12, ANKRD13D, ANKRD27, ANKRD28, ANKRD40, ANKRD49, ANKRD50, ANKRD62, ANKS1B, ANLN, ANO2, ANO3, ANO6, ANP32E, ANXA3, AP1S3, AP3M1, APAF1, APH1B, API5, APLN, APOBEC4, APOL6, APPBP2, APPL1, APPL2, AQP11, ARF6, ARFGEF1, ARFGEF3, ARFRP1, ARG1, ARGLU1, ARHGAP24, ARHGAP26, ARHGAP28, ARHGAP29, ARHGAP32, ARHGAP5, ARHGAP6, ARHGEF12, ARHGEF26, ARHGEF38, ARHGEF6, ARID1A, ARID1B, ARID2, ARL13B, ARL4A, ARL4C, ARL5A, ARMC8, ARMC9, ARSJ, ASAP2, ASB5, ASB7, ASCC1, ASCL2, ASH1L, ASIC4, ASXL3, ATAD1, ATAD2, ATF1, ATF7IP, ATG4C, ATOSB, ATP11A, ATP12A, ATP13A3, ATP1B1, ATP2A1, ATP2B1, ATP2B4, ATP2C1, ATP6V0C, ATP6V1C1, ATP7A, ATP8B1, ATP8B2, ATXN2, ATXN2L, ATXN7, ATXN7L2, AUH, AUTS2, AVL9, AWAT2, AZI2, B2M, B3GALNT2, B3GALT6, B3GNT5, B4GALT6, BAAT, BAIAP2L1, BARD1, BAZ1A, BAZ1B, BBS9, BCAT1, BCL10, BCL11A, BCL2L11, BCLAF3, BCO2, BCOR, BDP1, BEND2, BET1, BHLHE41, BICDL1, BICRAL, BLCAP, BLOC1S6, BLTP3A, BLZF1, BMAL2, BMI1, BMP4, BMP8A, BMPR1A, BMPR1B, BMPR2, BMX, BNIP2, BOD1L1, BOLL, BPNT2, BRD1, BRIP1, BRWD1, BRWD3, BTAF1, BTBD1, BTBD10, C10orf90, C11orf58, C12orf75, C14orf132, C18orf54, C1D, C1QTNF3, C1orf35, C1orf52, C20orf203, C21orf91, C2CD5, C2orf69, C3orf70, C3orf80, C5orf24, C5orf47, C6orf132, C7orf57, C8orf34, C9orf40, CA10, CA8, CABP7, CACNA1E, CACNA2D1, CACNB4, CADM2, CADM3, CADPS, CALCR, CALD1, CALM1, CALN1, CAMSAP2, CAPN10, CAPN7, CAPRIN2, CARD8, CARF, CARMIL1, CASD1, CASK, CASP1, CAST, CATSPERT, CAV1, CAV2, CBLB, CBR1, CBR4, CBX1, CC2D2A, CCDC112, CCDC122, CCDC126, CCDC141, CCDC146, CCDC169, CCDC186, CCDC47, CCDC6, CCDC68, CCDC71L, CCDC82, CCDC88A, CCL28, CCN3, CCN4, CCNC, CCND1, CCNDBP1, CCNG2, CCNJ, CCNT2, CCPG1, CCSER1, CD109, CD163, CD2AP, CD302, CD36, CD47, CD69, CDC14A, CDC14B, CDC42SE2, CDC5L, CDC73, CDH1, CDH11, CDH12, CDH6, CDH9, CDIN1, CDK15, CDK17, CDK19, CDKL5, CDON, CDS2, CDY1, CDY1B, CDYL, CEACAM8, CELF4, CEP120, CEP170, CEP19, CEP290, CEP350, CEP43, CEP44, CEP57L1, CEP63, CEP70, CEP85, CEP97, CEPT1, CERT1, CETN3, CFAP97, CFHR5, CFLAR, CGGBP1, CHD6, CHFR, CHIC1, CHL1, CHMP4C, CHRNA5, CHUK, CIAO1, CIBAR1, CILK1, CIT, CLCC1, CLDN23, CLDN8, CLEC12A, CLEC4M, CLIC4, CLIC5, CLINT1, CLIP4, CLK2, CLMB, CLMN, CLOCK, CLTC, CLVS2, CMTM6, CNEP1R1, CNOT1, CNOT12, CNOT6L, CNTLN, CNTN1, CNTN3, CNTNAP2, COBLL1, COG6, COL19A1, COL6A2, COLGALT2, COMMD3-BMI1, COPB1, COQ10A, COX17, CPEB3, CPNE4, CPNE8, CPOX, CPSF2, CREB1, CREB5, CREBL2, CREBRF, CREBZF, CREM, CRIPT, CRNKL1, CRY2, CRYBG3, CRYZ, CSAD, CSDE1, CSMD3, CSRNP3, CTBS, CTCFL, CTDSPL2, CTNNB1, CTR9, CTSS, CTTNBP2, CUL3, CUL4B, CWC22, CWC25, CXADR, CXCL13, CXCL14, CYFIP1, CYLD, CYP24A1, CYP26A1, CYP26B1, CYP2U1, CYP4V2, CYREN, CYTH2, DARS2, DBF4, DBR1, DCAF12, DCAF5, DCBLD2, DCLK1, DCN, DCUN1D1, DCUN1D5, DCX, DDHD2, DDX19A, DDX21, DDX42, DDX5, DDX52, DEGS1, DEK, DENND1B, DEPDC1B, DESI1, DEUP1, DGKD, DGKE, DGKH, DHX35, DIAPH2, DICER1, DIO2, DIP2B, DIPK1A, DIPK2A, DIXDC1, DLC1, DLG1, DLG2, DLGAP1, DLL1, DLL4, DLX3, DMD, DNAI4, DNAI7, DNAJA3, DNAJB1, DNAJB14, DNAJC18, DNAJC19, DNAJC25, DNAJC27, DNASE2B, DNM3, DOCK4, DOCK5, DOCK7, DONSON, DORIP1, DPH3, DPP10, DPP3, DPP9, DPY19L2, DPY19L3, DPYD, DR1, DRD1, DSCAM, DSCC1, DTNA, DUSP18, DUSP2, DYNC1I1, DYNC1I2, DYNLT1, DYRK1A, DYRK2, E2F7, E2F8, EAF1, ECM2, EDA2R, EDDM3A, EDEM1, EDEM3, EDIL3, EDN2, EDNRB, EEA1, EFNA4, EFNB1, EGFL6, EIF2A, EIF2AK1, EIF2AK3, EIF3A, EIF3J, EIF5A2, ELAVL2, ELAVL3, ELAVL4, ELF1, ELK4, ELOC, EMB, EMC1, EMCN, EML1, EMP1, EMSY, EN2, ENAH, ENAM, ENC1, ENTPD1, EPAS1, EPB41L4A, EPB41L5, EPHA3, EPHA5, EPN2, EPPIN, ERAP1, ERBB4, ERBIN, ERCC6, ERH, ERI1, ERLIN1, ERO1B, ERP44, ESM1, ESYT2, ESYT3, ETNK1, ETS2, ETV1, EVC2, EVI2B, EVI5, EWSR1, EXO1, EXOC5, F2RL1, F3, FA2H, FAABTP, FABP7, FAM117B, FAM124B, FAM13B, FAM13C, FAM168B, FAM174A, FAM177A1, FAM185A, FAM199X, FAM227A, FAM50B, FAM76B, FAM91A1, FAT3, FAXC, FAXDC2, FBN1, FBN2, FBRSL1, FBXL3, FBXO28, FBXO3, FBXO30, FBXO38, FBXO8, FBXO9, FBXW8, FCGR2B, FCHO2, FDX1, FEM1C, FER, FERMT2, FEZ2, FFAR4, FGD4, FGD6, FGF12, FGF13, FGF2, FGF20, FGF7, FGFR1OP2, FGL2, FGR, FHIP2A, FHIT, FHL2, FIGN, FKBP7, FLI1, FMN1, FMNL2, FMO2, FMOD, FNBP4, FNIP1, FOXN2, FOXO1, FOXO3, FOXO6, FOXR2, FRAS1, FREM1, FRMD6, FRMPD2, FRS2, FRZB, FSCB, FSD1L, FST, FTMT, FUCA2, FUT9, FYB1, FYN, FZD3, G2E3, G3BP2, GABPA, GABRA4, GABRR1, GALNT13, GALNT18, GALNT7, GARRE1, GAS7, GATA6, GATAD1, GATAD2A, GBP5, GCA, GCC2, GCLM, GDAP1, GDAP2, GEM, GEMIN5, GFPT2, GIT2, GJA3, GJB6, GK5, GLCE, GLG1, GLIPR1, GLMN, GLYATL3, GNA13, GNAI1, GNAL, GNAZ, GNG12, GNPDA2, GOLGA5, GOLGA6C, GOLM2, GOLT1B, GOPC, GPALPP1, GPATCH11, GPATCH2, GPATCH2L, GPBP1L1, GPC6, GPD1L, GPD2, GPM6A, GPR137C, GPR15, GPR158, GPR161, GPR180, GPR3, GPRIN3, GRAMD1C, GRB10, GREB1, GREM2, GRIA4, GRK2, GRM5, GSK3B, GSKIP, GSPT1, GTF2A1, GTF2E2, GTF3C2, GTF3C3, GUCY1A1, GUCY1A2, GUCY1B1, GULP1, GYPA, GYPE, H1-0, H3-3A, H3-3B, HACE1, HAGH, HAPLN1, HAVCR1, HDAC4, HDAC9, HDLBP, HDX, HEATR4, HECTD2, HECW2, HELQ, HERC3, HERPUD1, HERPUD2, HGF, HHEX, HHIP, HIPK1, HIPK3, HIRIP3, HIVEP2, HLA-DMA, HLTF, HMCN1, HMGB1, HMGB2, HMGCLL1, HMGN4, HMGN5, HMGXB4, HNF4G, HNRNPA2B1, HNRNPH3, HNRNPLL, HNRNPR, HOMER1, HOOK3, HOXB2, HOXB5, HOXD8, HP1BP3, HPS4, HS2ST1, HSD11B1, HSF5, HSPA8, HSPE1, HSPH1, HTR2A, HYCC1, IAH1, ICAM5, ICE1, ICMT, ID3, ID4, IDE, IDI1, IDS, IER5L, IFFO2, IFIT5, IFNG, IFT70A, IGF1, IGF1R, IGF2BP3, IGFBP3, IGFL1, IGSF11, IGSF8, IKBIP, IL1A, IL20RA, IL22, IL36G, IL6ST, IMPG2, ING3, INO80D, INPP5A, INTS2, IPMK, IPO7, IQCH, IQCJ, IQCK, IQGAP2, IRAK3, IRAK4, IRF2, IRF2BP1, IRF9, IRS1, IRX2, ISCA1, ISG20L2, ISY1-RAB43, ITFG1, ITGA1, ITGA2, ITGA4, ITGA6, ITGA8, ITGA9, ITGAV, ITGB8, ITPR1, ITPR2, JADE1, JAM3, JAZF1, JCAD, JPH1, JRK, KALRN, KANK1, KAT6A, KAT6B, KBTBD3, KCNA4, KCNH5, KCNH8, KCNJ13, KCNJ16, KCNK1, KCNMA1, KCNQ3, KCNQ5, KCNS3, KCNT2, KCNV1, KCTD1, KCTD9, KDM4A, KDM4C, KDM6A, KIAA0408, KIAA0586, KIAA0825, KIAA1328, KIAA1586, KIAA1671, KICS2, KIF13A, KIF14, KIF20B, KIF23, KIF5B, KIT, KITLG, KLF10, KLF8, KLHDC1, KLHDC3, KLHL15, KLHL2, KLHL23, KLHL24, KLHL3, KLHL4, KLHL9, KMT5B, KPNA4, KRAS, KRCC1, KRIT1, KRR1, KRT222, KRT80, KRTAP1-5, LACTB, LAMC1, LAPTM4A, LARP1B, LATS1, LBR, LCLAT1, LCOR, LCORL, LDB2, LDLRAD4, LEPROT, LHFPL3, LHFPL6, LHX1, LHX8, LIFR, LIMS1, LIN54, LIN7A, LIN7C, LIN9, LMBRD2, LMO7, LMTK2, LMX1A, LNX2, LONRF2, LPCAT1, LPL, LPP, LRFN4, LRIG1, LRIG3, LRP11, LRP12, LRP1B, LRP5, LRP6, LRP8, LRRC1, LRRC18, LRRC28, LRRC57, LRRC7, LRRC8B, LRRC8C, LRRCC1, LRRFIP2, LSG1, LSM1, LSM8, LTAP1, LUC7L, LUZP2, LY75-CD302, LYPLA1, LYSMD2, LYST, MACF1, MACIR, MACROD2, MAFG, MAGI1, MAGI2, MAGI3, MAGOH, MAL, MAL2, MAMDC2, MAML1, MAN1A1, MAN1A2, MAN2A1, MANEA, MAP2, MAP3K13, MAP3K2, MAP4K3, MAP4K5, MAP7, MAPDA, MAPK10, MAPK14, MAPK6, MAPK9, MARCKSL1, MARVELD3, MAT2A, MATCAP2, MATN3, MBNL2, MBNL3, MBTD1, MCC, MCM4, MCMBP, MCTP1, MCTS1, MCU, MDFIC, MDGA2, MDM4, MED12L, MED13, MED14, MED17, MED23, MED27, MED28, MEGF10, MEGF9, MEIOC, MEMO1, MET, METTL16, MEX3A, MFAP3L, MFHAS1, MFSD8, MGAT4A, MIA2, MIA3, MIB1, MICAL2, MICAL3, MICU3, MID1, MIDEAS, MIER3, MIGA1, MINDY3, MISO1, MITD1, MITF, MKLN1, MLF1, MLH3, MLLT10, MMAA, MMD, MMP13, MMP16, MMRN2, MNAT1, MOB1B, MON2, MORC2, MOSMO, MPHOSPH8, MPHOSPH9, MPZL1, MPZL2, MPZL3, MRE11, MRPL22, MRPL47, MRTFB, MS4A7, MSH2, MSI2, MSRB3, MSTN, MTAP, MTCL3, MTDH, MTF2, MTFR1, MTMR10, MTMR12, MTMR9, MTPN, MTR, MTUS2, MTX2, MTX3, MUCL3, MYBL1, MYL12A, MYLIP, MYLK, MYNN, MYO10, MYO16, MYO1B, MYO1C, MYORG, MYRIP, MYSM1, MZT1, N4BP2, NAA15, NAA30, NAMPT, NAP1L1, NARS2, NCAM2, NCAPD3, NCAPG2, NCAPH, NCK2, NCKAP5, NDC1, NDFIP2, NDNF, NDUFAF6, NECTIN1, NEDD4, NEK6, NEK7, NENF, NET1, NETO2, NEUROD4, NEUROD6, NEUROG2, NEXMIF, NFAT5, NFATC2, NFATC3, NFE2L2, NFE2L3, NFIB, NFKB1, NFYB, NHLH2, NIPSNAP3A, NIPSNAP3B, NKAIN1, NKAIN2, NKRF, NKX3-2, NMD3, NNT, NOG, NOL4, NOS1, NOTCH1, NOTCH2, NOTUM, NPAS4, NPAT, NPC1, NPNT, NPTN, NR0B2, NR1D2, NR2C1, NR2C2, NR3C1, NR4A3, NRARP, NRAS, NRF1, NRP1, NSG2, NT5C1B-RDH14, NT5C3A, NUCKS1, NUDT2, NUDT4, NUMB, NUP58, NUP88, NUP98, NUS1, NYAP2, OAS2, OCLN, OCRL, ODF2L, OGFRL1, OGT, OLFM3, ONECUT2, OPA3, OPRM1, OSBPL1A, OSBPL2, OSBPL6, OSBPL8, OSM, OSTM1, OTP, OTUD1, OTUD4, OTUD7B, OVOL1, OXGR1, PAG1, PAIP1, PAIP2B, PAK2, PALLD, PALM2AKAP2, PAM, PAN3, PAPLN, PAPOLA, PAQR3, PAQR8, PARM1, PARP8, PARP9, PARPBP, PAWR, PBX1, PBX2, PCBP2, PCDH12, PCDH15, PCDH20, PCDHA2, PCDHB16, PCDHB4, PCDHGA7, PCGF3, PCGF5, PCMTD1, PCNX1, PCSK1, PCYT1B, PDCD1LG2, PDCD4, PDCD6IP, PDCL, PDE3A, PDE4B, PDE4D, PDE8A, PDGFRA, PDIK1L, PDLIM5, PDS5A, PDS5B, PDSS2, PDZD8, PDZRN3, PDZRN4, PEDS1, PELI1, PERP, PEX13, PGAP1, PGM2, PGM2L1, PGM3, PGR, PGRMC2, PHC1, PHF14, PHF21A, PHF3, PHIP, PHLDA1, PHOSPHO2-KLHL23, PHTF2, PI15, PIK3C2A, PIK3CA, PIK3CB, PIKFYVE, PINK1, PIP4K2C, PIP4P2, PIP5K1B, PITPNB, PITPNC1, PITX2, PJA1, PKHD1L1, PKN2, PKNOX1, PKNOX2, PLAAT3, PLAG1, PLAGL1, PLAT, PLAUR, PLCB1, PLCD1, PLCL1, PLD1, PLEKHA1, PLEKHA3, PLEKHA7, PLEKHG1, PLEKHG4, PLEKHG7, PLPPR1, PLPPR5, PLSCR3, PLSCR4, PLXDC2, PLXNC1, PLXND1, PM20D2, PMP22, PMPCB, PNISR, PNO1, POC1B, POFUT4, POGLUT2, POGLUT3, POGZ, POLI, POLK, POLR1C, POM121, POMT2, POPDC1, POPDC3, POU2F1, POU3F3, PPARG, PPCS, PPIP5K2, PPM1B, PPP1CB, PPP1R12B, PPP1R9A, PPP2R5E, PPP3CB, PPP3CC, PPP3R1, PPP4R4, PPP6R3, PPRC1, PRDM1, PRDM11, PRDM16, PRDM2, PRDM5, PRELID2, PRKAA2, PRKAR2B, PRKCA, PRKD3, PRKG1, PRKG2, PRKRA, PRLR, PROSER1, PRPF40A, PRPF40B, PRPSAP2, PRR11, PRRC1, PRSS16, PRSS56, PSAT1, PSD3, PSIP1, PSMA1, PSMA5, PSMB2, PSMD12, PTBP1, PTBP3, PTCH1, PTCHD4, PTGER3, PTK2, PTP4A1, PTPN14, PTPN2, PTPN22, PTPN4, PTPN5, PTPRB, PTPRE, PTPRK, PTPRZ1, PTX3, PUM1, PUM2, PWWP3B, PXYLP1, QKI, QSER1, RAB11A, RAB11B, RAB11FIP2, RAB18, RAB21, RAB22A, RAB27B, RAB2B, RAB33B, RAB3C, RAB43, RAB6D, RAB8B, RABEP1, RAD18, RAD23A, RAD50, RAD54B, RADX, RALA, RANGRF, RAP1A, RASA3, RASEF, RASGRP3, RASSF3, RASSF6, RB1, RB1CC1, RBBP6, RBL2, RBM12B, RBM24, RBM25, RBM27, RBM41, RBM47, RBM7, RBMS1, RBMXL1, RCN2, REDIC1, REEP5, RERG, REST, RETREG1, RETREG2, REV1, REV3L, RFC5, RFK, RFX7, RGMB, RGPD4, RGPD5, RGPD6, RGPD8, RGS4, RGS7BP, RHBDD1, RHOA, RHOBTB1, RHOJ, RIC1, RIC8B, RIF1, RIGI, RIMBP2, RIMKLB, RIOX2, RIPOR2, RIT1, RMND5A, RMND5B, RNASEH1, RNF11, RNF111, RNF126, RNF144B, RNF146, RNF180, RNF182, RNF2, RNF217, RNF7, RNGTT, RNH1, ROCK1, ROCK2, RORA, RORC, RP2, RPAP3, RPF2, RPGR, RPIA, RPL37, RPRD1A, RPRD2, RPS6KA3, RPS6KA5, RPS6KA6, RPS6KB1, RRAGD, RRM2B, RRN3, RRP15, RSF1, RTKN2, RTN4RL1, RUNDC3B, RUNX1T1, RWDD2A, RWDD4, RYBP, SACM1L, SAMD12, SAMD13, SAMD4A, SAMTOR, SAP30BP, SAR1B, SASH1, SASS6, SATB1, SAXO6, SBDS, SBNO1, SCAI, SCAPER, SCARB2, SCD, SCMH1, SCML1, SCML2, SCN1A, SCN2A, SCN7A, SCYL2, SDHAF4, SEC23A, SEC24A, SEC62, SEC63, SECISBP2L, SEH1L, SELENOI, SELENOK, SELENOT, SEM1, SEMA3D, SENP5, SENP6, SENP7, SEPTIN14, SEPTIN7, SERBP1, SERINC5, SERPINB10, SERPINB13, SERTM1, SESN1, SETD1A, SETD3, SETDB2, SETX, SF3B1, SFMBT1, SFXN1, SGCD, SGCE, SGIP1, SGPP1, SH3D19, SH3GL3, SH3KBP1, SH3TC2, SHANK1, SHANK2, SHC3, SHCBP1, SHE, SHISA5, SHISA6, SHISAL1, SHOX, SHPK, SHTN1, SIAH1, SIAH2, SIKE1, SIRPB1, SIVA1, SKAP2, SKI, SKIL, SKP1, SKP2, SLAIN1, SLAIN2, SLC10A7, SLC11A2, SLC12A2, SLC12A5, SLC12A8, SLC13A1, SLC16A12, SLC16A7, SLC16A9, SLC1A1, SLC1A2, SLC20A2, SLC22A15, SLC22A6, SLC24A2, SLC25A12, SLC25A17, SLC25A21, SLC25A24, SLC25A30, SLC25A32, SLC25A53, SLC28A3, SLC2A1, SLC2A12, SLC2A13, SLC2A2, SLC30A4, SLC30A6, SLC30A7, SLC30A9, SLC31A2, SLC33A1, SLC35D3, SLC35G1, SLC36A4, SLC37A3, SLC43A1, SLC44A5, SLC49A4, SLC4A10, SLC4A7, SLC5A12, SLC5A3, SLC66A3, SLC67A2, SLC6A11, SLC6A14, SLC6A6, SLC71A1, SLC71A2, SLC7A11, SLC9A4, SLCO4C1, SLIT1, SLIT2, SLITRK4, SLK, SMAD2, SMAD4, SMAD5, SMAD9, SMARCAD1, SMC2, SMC3, SMC5, SMCHD1, SMDT1, SMIM15, SMIM17, SMURF1, SNRK, SNRPB, SNX1, SNX13, SNX16, SNX2, SNX29, SNX3, SNX5, SNX6, SNX9, SOCS3, SOCS6, SORBS2, SORT1, SOS1, SOWAHC, SOX11, SOX2, SP4, SPAG9, SPAST, SPATA18, SPATA9, SPCS1, SPCS3, SPECC1, SPIN1, SPIN4, SPIRE1, SPOCK2, SPOPL, SPRY2, SPRY3, SPTSSB, SREBF1, SREK1, SREK1IP1, SRGAP1, SRGAP2B, SRGAP2C, SRI, SRSF3, SRSF6, SRSF8, SS18, SSBP2, SSH1, SSH2, SSR3, ST18, ST6GALNAC3, ST8SIA4, ST8SIA5, STAG1, STARD13, STAU1, STAU2, STC1, STEAP2, STEAP4, STIM2, STK17A, STK17B, STK24, STK26, STK35, STK39, STMND1, STOML3, STOX1, STRN, STRN3, STT3A, STX16, STX17, STX7, STXBP4, STXBP5, STXBP5L, SUB1, SUCLA2, SUCLG2, SUCO, SUDS3, SUMO2, SUMO4, SUN1, SUPT20H, SUPT7L, SUSD5, SUZ12, SV2B, SVIL, SVIP, SWSAP1, SYCP1, SYDE2, SYNJ1, SYNJ2, SYNJ2BP, SYNPO2, SYNRG, SYPL2, SYT6, SYTL4, TAB2, TAB3, TACR2, TAF1D, TAF2, TAF8, TAFA1, TANC2, TANGO6, TAP1, TBC1D15, TBC1D22B, TBC1D23, TBC1D4, TBC1D8B, TBC1D9, TBCEL, TBL1X, TBL1XR1, TBX18, TBX22, TBX5, TCEA1, TCF21, TCF4, TCF7L1, TCIM, TCP1, TCP11L2, TDG, TDO2, TDRD15, TEAD1, TEAD3, TENM1, TENM3, TENT4B, TERF1, TET2, TEX2, TFAP2B, TFDP1, TFEC, TGFBR3, TGIF2, THAP12, THAP2, THEM4, THG1L, THRAP3, THSD7A, THSD7B, TIAM1, TJP1, TLCD4, TLX1, TM7SF3, TM9SF2, TM9SF3, TMED5, TMEM106B, TMEM108, TMEM120B, TMEM129, TMEM132D, TMEM168, TMEM170B, TMEM182, TMEM183A, TMEM185A, TMEM196, TMEM198, TMEM215, TMEM216, TMEM220, TMEM236, TMEM237, TMEM240, TMEM242, TMEM245, TMEM248, TMEM26, TMEM265, TMEM33, TMEM39A, TMEM59, TMEM64, TMEM67, TMEM74, TMOD3, TMPRSS12, TMTC1, TMTC3, TMX3, TNFAIP3, TNFAIP6, TNFRSF10D, TNFRSF11B, TNFRSF19, TNFSF10, TNFSF13B, TNIP2, TNKS2, TNPO1, TNR, TNS1, TOGARAM1, TOM1L1, TOMM40, TOPORS, TOR1A, TOR1B, TOX2, TP53RK, TP63, TPP2, TPR, TRAF3, TRAF3IP2, TRAF5, TRAM1, TRANK1, TRAPPC8, TRDN, TRHDE, TRIM2, TRIM23, TRIP4, TRIQK, TRMT11, TRMT5, TRMT9B, TRPS1, TRRAP, TSC1, TSC22D2, TSHZ3, TSPAN2, TSSK1B, TTBK2, TTC17, TTC38, TTC8, TTPA, TUBE1, TULP4, TUSC1, TUSC3, TVP23B, TVP23C, TWSG1, TXK, TXNDC9, U2SURP, UBE2D1, UBE2D3, UBE2E3, UBE2V2, UBE2W, UBE4A, UBL3, UBR3, UBXN2A, UBXN2B, UBXN7, UGDH, UGT2A1, UGT2A2, UHMK1, UIMC1, ULK4, UNC5C, UNC5D, UNC80, UNKL, URB1, USF3, USP1, USP13, USP24, USP25, USP38, USP53, USP6NL, USP7, USP9X, UTP15, UTRN, VAPA, VASN, VASP, VAV1, VAV3, VCL, VCPIP1, VGLL3, VHL, VMP1, VPS13A, VPS13B, VPS29, VPS36, VPS37A, VPS4A, VPS50, VPS54, VRK1, VSTM2A, VSX1, VWA2, WDHD1, WDR12, WDR17, WDR26, WDR43, WDR44, WDR64, WDR7, WDR89, WIPF1, WNT11, WNT2B, WNT3, WWC3, WWTR1, XIAP, XPO4, XPO7, XPOT, XRCC5, XRN1, XTBD1, YAF2, YAP1, YES1, YIPF6, YOD1, YTHDF3, YWHAH, YY1, ZBTB1, ZBTB10, ZBTB11, ZBTB20, ZBTB21, ZBTB34, ZBTB37, ZBTB41, ZBTB44, ZBTB7A, ZC3H11A, ZC3H12B, ZC3H12C, ZC3H6, ZCCHC14, ZCCHC9, ZDHHC15, ZDHHC17, ZDHHC2, ZDHHC20, ZDHHC21, ZEB1, ZEB2, ZFAND4, ZFC3H1, ZFHX3, ZFHX4, ZFP36L2, ZFPM2, ZFYVE16, ZFYVE26, ZFYVE28, ZKSCAN4, ZKSCAN8, ZMAT5, ZMYM3, ZNF10, ZNF12, ZNF148, ZNF175, ZNF211, ZNF22, ZNF229, ZNF236, ZNF239, ZNF24, ZNF264, ZNF275, ZNF292, ZNF304, ZNF326, ZNF367, ZNF384, ZNF385B, ZNF395, ZNF417, ZNF471, ZNF503, ZNF507, ZNF512, ZNF513, ZNF514, ZNF516, ZNF518B, ZNF540, ZNF543, ZNF566, ZNF587, ZNF592, ZNF599, ZNF600, ZNF616, ZNF618, ZNF624, ZNF644, ZNF652, ZNF664, ZNF680, ZNF681, ZNF701, ZNF704, ZNF713, ZNF730, ZNF736, ZNF737, ZNF75D, ZNF770, ZNF777, ZNF805, ZNF829, ZNF831, ZNF839, ZNF852, ZNG1F, ZNHIT6, ZSCAN23, ZSCAN29, ZSWIM5, ZSWIM6, ZXDA, ZXDB, ZXDC, ZYG11B

Column: mmc25.xlsx-Sheet1-Unnamed_9
Genes (280): ABCB10, ACAP2, ACBD5, ACBD7, AGPS, ALDH5A1, ALS2, ANGEL2, ANP32E, API5, ARF6, ARHGAP32, ARL5A, ATP13A3, ATP1B1, ATP2B1, ATP2B4, ATP6V1C1, AVL9, AZI2, BCAT1, BRIP1, C2CD5, C5orf24, CAPN7, CASD1, CCNDBP1, CDH1, CDH6, CDS2, CEP170, CEP97, CEPT1, CIAO1, CNOT12, COBLL1, COG6, COMMD3-BMI1, COPB1, CPOX, CRYBG3, CSDE1, CTNNB1, CTTNBP2, CUL4B, CYLD, CYP4V2, DCBLD2, DCUN1D1, DDX19A, DDX21, DDX42, DDX5, DGKE, DIAPH2, DIPK2A, DNAJA3, DNAJB1, DNAJB14, DYNC1I2, DYRK1A, EIF5A2, ELOC, EPHA5, EPN2, ERI1, ERO1B, ETNK1, FAM91A1, FBXO30, FBXO9, FBXW8, FGD4, FKBP7, G3BP2, GABPA, GALNT7, GATAD2A, GCLM, GEMIN5, GFPT2, GNPDA2, GOLT1B, GPALPP1, GPATCH11, GPD1L, GPR180, GTF3C3, HIRIP3, HLTF, HMGB2, HMGN5, HNRNPR, HOOK3, IGF2BP3, IKBIP, ISCA1, ITGA1, ITGA2, ITGA6, ITGAV, ITPR2, KANK1, KIF14, KIF23, KIF5B, KIT, KPNA4, KRR1, LATS1, LBR, LIN7A, LMO7, LNX2, LRP6, LSG1, LYPLA1, MAN2A1, MAP2, MAP4K3, MAP4K5, MAPK9, MAT2A, MBTD1, MED17, MED28, MEGF9, MICAL2, MID1, MIER3, MIGA1, MOB1B, MPZL1, MRTFB, MSI2, MTF2, MTPN, MTR, MYO1C, MZT1, NAA15, NCK2, NDC1, NEDD4, NEK7, NENF, NFKB1, NMD3, NNT, NOTCH2, NR3C1, NRAS, NUP58, OCLN, OCRL, OGFRL1, OGT, OSBPL2, OSTM1, OTUD7B, PALLD, PDCD4, PDLIM5, PDSS2, PGM2, PGM3, PIP4K2C, PLCB1, PLCD1, PLXDC2, PM20D2, PMPCB, PNO1, POFUT4, POM121, PPP2R5E, PPP6R3, PRR11, PSAT1, PTK2, PUM1, QSER1, RAB18, RAB21, RASA3, RBL2, RBM27, RCN2, REEP5, RETREG2, RFK, RGPD8, RIF1, RIGI, RIOX2, RNF2, ROCK2, RPF2, RPS6KA3, RRP15, RWDD4, SACM1L, SBNO1, SEC23A, SEC63, SECISBP2L, SELENOT, SENP7, SERBP1, SFXN1, SH3D19, SH3KBP1, SHCBP1, SHTN1, SIVA1, SKP2, SLC12A2, SLC25A24, SLC4A7, SLC7A11, SLK, SMARCAD1, SNX5, SPAST, SPCS1, STAG1, STAU1, STK17B, STT3A, STX17, STXBP4, SUMO2, SUPT7L, SUZ12, SYTL4, TBC1D22B, TCEA1, TCF4, TDG, TET2, THG1L, TMED5, TMEM237, TMEM245, TMEM33, TMTC3, TMX3, TOM1L1, TRMT11, TRRAP, TSC22D2, TSPAN2, TUSC1, TUSC3, TVP23B, UBL3, UBXN2B, UGDH, USP1, USP24, UTP15, VASN, VCL, VPS29, VPS37A, VPS54, VRK1, WDHD1, WDR44, XPO4, XPOT, XRN1, XTBD1, YTHDF3, ZBTB44, ZDHHC20, ZNF12, ZNF148, ZNF618, ZNHIT6
